Paper: PMC12575298
Gene lists read by software from the paper's tables and supplementary files (Rummagene). Names were converted to human gene symbols, whatever the organism studied; row order is not kept.

Column: Table4.xlsx-Sheet1-gene
Genes (581): ABI3, ACOT7, ACP5, ACTB, ACTG1, ACTL6A, ACYP1, ADGRG1, AHCY, AIFM2, AIRIM, AKR1B1, ALDH3A2, ALOX5AP, ANAPC11, ANKRD35, ANP32A, ANP32B, ANXA2, ANXA5, AP1S1, APOBEC3G, APOO, AREG, ARHGAP11B, ARL4A, ARL6IP6, ARPC1B, ARPC2, ASF1B, ATAD2, ATAD5, ATP1B3, ATP5F1E, ATP5MC3, ATP5MF, BAD, BARD1, BAZ1B, BCL2L12, BEX2, BHLHE40, BLOC1S1, BRAT1, BRCA1, BRI3BP, BST2, BTG1, BTG2, C12orf75, C1orf162, C4orf46, CAPG, CARD16, CARHSP1, CASP8AP2, CBX5, CCDC14, CCDC167, CCDC28B, CCDC34, CCL4L2, CCL5, CCND2, CCT6A, CD151, CD247, CD3D, CD3G, CD52, CD55, CD63, CD74, CDC45, CDC6, CDCA4, CDCA7, CDCA7L, CDK1, CDK2, CDK4, CDKN2A, CDT1, CENPF, CENPH, CENPK, CENPM, CENPN, CENPQ, CENPU, CENPW, CEP15, CFL1, CHAF1A, CHAMP1, CHCHD2, CHEK1, CHMP1B, CKAP2, CKLF, CKS1B, CLN6, CLSPN, CMC1, CMPK2, COLGALT1, COPRS, COPS9, CORO1A, COTL1, COX14, COX5A, COX8A, CSF1, CSRNP1, CSTB, CTNNAL1, CXCR4, CXCR6, CYC1, DBN1, DCTPP1, DDB2, DDX11, DEK, DGCR6L, DHFR, DNAJB11, DNAJC9, DNMT1, DSCC1, DSN1, DTYMK, DUSP1, DUSP2, DUT, DYNC2I2, E2F1, EBP, EEF1A1, EEF1B2, EEF1E1, EEF2, EIF1, EIF4EBP1, EIF5A, ENO1, EPSTI1, ERH, EVL, EXOSC4, EXOSC8, EZH2, FABP5, FAM177A1, FAM50A, FANCI, FASLG, FDXR, FEN1, FKBP1A, FN3KRP, FOS, FUOM, FXYD5, GADD45B, GAPDH, GART, GBP1, GCA, GGCT, GGH, GINS2, GMNN, GNG5, GNL2, GNLY, GPR171, GPR183, GPR34, GSN, GSTP1, GZMA, GZMB, GZMH, H2AZ1, HACD3, HADH, HAT1, HCST, HELLS, HERC5, HIRIP3, HLA-DMA, HLA-DPA1, HLA-DQA1, HLA-DQB1, HLA-DRA, HLA-DRB1, HLA-DRB5, HMGA1, HMGB1, HMGB2, HMGN2, HNRNPA1, HNRNPA2B1, HNRNPA3, HNRNPAB, HNRNPF, HNRNPR, HPGD, HPRT1, HRAS, IDH2, IER2, IFI27L1, IFI35, IFI44, IFI44L, IFI6, IFIT1, IFIT3, IFRD1, IFT25, IGFBP7, IKZF3, IL32, IL7R, IMMT, IRF7, ISG15, ISG20, ITGA1, ITGAE, ITGB1, ITGB2, ITGB3BP, ITM2C, JUNB, KDM6B, KIF20B, KIF22, KLF2, KLRC2, KLRF1, KRT81, KRT86, LAG3, LAGE3, LCK, LCP1, LDHA, LGALS1, LGALS3, LIG1, LMNA, LMNB1, LRR1, LRRC45, LSM2, LSM5, LSP1, LY6E, MACROH2A1, MAD2L1, MAD2L2, MAFF, MAGOHB, MAP3K8, MCM10, MCM2, MCM3, MCM4, MCM5, MCM6, MCM7, MCMBP, MCUR1, MEA1, MIF, MIS18A, MKI67, MLLT11, MMS22L, MND1, MRPL12, MRPL23, MRPL35, MRPL41, MRPL55, MSH2, MSH6, MT-CO3, MT-CYB, MT-ND1, MT-ND2, MT-ND3, MT1E, MT1X, MT2A, MX1, MYADM, MYBL2, MYL12A, MYL6, MYL6B, MYLIP, MZT2B, NAA38, NACA, NAGK, NASP, NCOR2, NDFIP2, NDUFA12, NDUFA6, NDUFAF8, NDUFB11, NDUFB2, NDUFB6, NDUFB8, NDUFS8, NENF, NFKBIA, NICOL1, NME1, NMI, NOM1, NONO, NOP53, NOP56, NR4A1, NR4A2, NRM, NSD2, NT5C3A, NUCKS1, NUCLEOLIN, NUDT1, NUDT21, NUDT8, NUSAP1, OAS1, OASL, ORC6, P2RY11, PA2G4, PABPC1, PAICS, PAQR4, PARP1, PCID2, PCLAF, PCNA, PDLIM7, PFN1, PGD, PHF11, PHF19, PHGDH, PHPT1, PKM, PLAAT4, PLAC8, PLEKHF1, PLSCR1, PMVK, PNRC1, POLD1, POLD2, POLD3, POLE3, POLE4, POLR3K, POMP, PPAN, PPDPF, PPIA, PPM1G, PPM1K, PPP1R15A, PPP1R18, PRADC1, PRDX3, PRF1, PRIM1, PRIM2, PSIP1, PSMA4, PSMA7, PSMB2, PSMB3, PSMB8, PSMB9, PSMC3, PSMC3IP, PSME2, PTBP1, PTGES3, PTMA, PTMS, PTPRC, PXMP2, QPCT, RAC2, RAD51, RAD51AP1, RALY, RAN, RANBP1, RBBP4, RBBP7, RBBP8, RBX1, RECQL, REL, RFC2, RFC4, RFC5, RHEB, RMI2, RNASEH2A, RNASEH2C, RNF125, RNF213, RPA3, RPL10, RPL10A, RPL13, RPL13A, RPL14, RPL17, RPL19, RPL21, RPL26, RPL3, RPL30, RPL31, RPL34, RPL35A, RPL36A, RPL37A, RPL39L, RPL41, RPL5, RPL6, RPL7, RPL7A, RPL8, RPL9, RPLP0, RPLP1, RPS10, RPS13, RPS14, RPS18, RPS2, RPS23, RPS24, RPS27, RPS27A, RPS28, RPS29, RPS3, RPS3A, RPS4X, RPS6, RPS9, RRM1, RSAD2, RUSC1, S100A11, S100A6, SAC3D1, SAE1, SAMD9L, SATB1, SBF2, SCCPDH, SELL, SERF2, SF3B4, SH3BGRL3, SHMT1, SIVA1, SKA2, SLBP, SLC25A5, SLC27A2, SLC43A3, SMAP2, SMC1A, SMC2, SMC3, SMC4, SMPD3, SMS, SNRNP25, SNRNP40, SNRPA, SNRPB, SNRPD1, SNRPD3, SNRPE, SNRPG, SOX4, SPATA33, SPINK2, SPTSSA, SPTSSB, SRSF10, SRSF3, SRSF5, SSBP4, SSRP1, STMN1, SUMO2, SUPT16H, SUZ12, TALDO1, TAP1, TBCD, TCF19, TCF7, TDP1, TEX30, TFDP1, THRAP3, TIGIT, TIMELESS, TK1, TLE4, TMA16, TMEM106C, TMEM109, TMEM14A, TMEM97, TMPO, TMSB10, TMSB4X, TNFAIP3, TPI1, TPT1, TRA2B, TRIM22, TRIM26, TSC22D3, TUBA1B, TUBB, TXNIP, TYMP, TYMS, UBE2L3, UBE2L6, UBE2T, UCK2, UFD1, UHRF1, UNG, UQCC2, UQCRQ, USP1, USP18, VDAC3, WARS1, WDR54, WDR76, WEE1, XCL1, XCL2, XRCC5, YBX1, YEATS4, YPEL5, YWHAH, ZFP36, ZFP36L2, ZNF331, ZNF683, ZWILCH, ZWINT

Column: Table9.xlsx-Sheet1-Unnamed_0
Genes (69): ABI3, ADAMDEC1, ADAP2, ALG5, ANXA5, ARL6IP1, ATP2A2, ATP2C1, ATP6V0E1, ATP6V1E1, ATP6V1F, BANF1, BCAP31, BCAT1, BRI3, CALU, CORO1B, CORO1C, COX8A, COXFA4, ERP44, ETV5, GPRIN3, HEXB, HLA-DPB1, HM13, HSP90AB1, IDH1, IGFLR1, ITGB7, KDELR1, KDELR2, LGALS1, NDFIP1, NDUFA1, NME1, NUTF2, ORMDL2, OS9, P4HA1, PARVB, PDIA3, PDIA6, PLAU, PLBD2, PPIB, PSMB5, PSMC1, PSMD7, RGL1, RHEB, ROMO1, SCARB2, SEMA4A, SLC25A39, SLC39A1, SLC3A2, SLIRP, SNRPG, SNX6, TCEAL4, TCEAL8, TMBIM6, TMED10, TMED2, TMEM208, TPP1, TRPV2, TXNDC12

Column: Table10.xlsx-Sheet1-gene; Table11.xlsx-Sheet1-Gene_name
Genes (23): ALG5, ARL6IP1, ATP2C1, ATP6V0E1, BCAP31, BRI3, COXFA4, ERP44, IDH1, IGFLR1, ITGB7, KDELR1, NDFIP1, P4HA1, PLAU, PSMB5, PSMC1, PSMD7, SNX6, TCEAL4, TMBIM6, TPP1, TRPV2
